Paper: PMC3519452
Source: Rummagene, which extracts columns of genes from supplementary tables. Genes are given as human symbols even where the study used another organism, and not in the table's order.

Column: bts595.nxml--Gene
Caption: three datasets shown in colour. Supplementary Figure 2 further illustrates the fused clusters, whereas **Table 3**  Clusters formed by the genes fused across all 3 datasetsNOB1ENP2RPF2IMP3DBP9HHF2HTB2HTA1HHT1HTB1HHT2HHF1SMC3IRR1
Genes (9): ABCC8, KCNJ11, NOB1, ENG, ACVRL1, IMP3, SMC3, RPF2, CD1A
